Source: Rummagene, which extracts columns of genes from supplementary tables. Genes are given as human symbols even where the study used another organism, and not in the table's order.

Genes (29): CDKL5, LANCL3, FOXRED2, KCTD17, GID8, UBOX5, ADORA2A, XPNPEP2, RWDD2B, AVP, PPM1F, RHOXF1, CBLN4, FGF13, AURKA, WDR44, SIPA1L3, ATP9A, TMPRSS6, HTR2C, MPPED1, NPTXR, BEX5, GLA, SLC23A2, ASPHD2, GPRASP3, NLGN4X, DMWD
Column: elife-70779-fig8-data2.xlsx-Raw_enrichment_results-Unnamed_2795
Caption: of the adjusted p-value of each term. See also Figure 8—source data 1 and **Figure 8—source data 2**  Enrichment results of the genes in the consensus module (colored ‘turquoise’)

Genes (29): CHRNA4, ZCCHC12, MYPOP, ARMCX3, XK, CACNG2, AURKA, TMEM255A, SULT4A1, CBX6, RS1, DPF1, FASTKD5, TMSB15A, HPS4, CCT8, CSTF1, ZNF280B, UBOX5, KLHL13, STS, LDOC1, TMPRSS6, UPB1, CDS2, BEX1, ZFP64, UTP14A, SSTR3
Column: elife-70779-fig8-data2.xlsx-Raw_enrichment_results-Unnamed_2796
Caption: of the adjusted p-value of each term. See also Figure 8—source data 1 and **Figure 8—source data 2**  Enrichment results of the genes in the consensus module (colored ‘turquoise’)

Genes (30): RAE1, RSPH14, TCEAL1, CBX7, DYNLT3, C1GALT1C1, GRIK1, KCNQ2, MAGEC3, SSTR3, PGRMC1, LZTS3, CSTF1, MN1, GPRASP2, PNPLA5, SPINT2, SLC25A14, FASTKD5, NOVA2, RAB40A, SHROOM2, TSHZ2, ARMCX2, SGSM1, PVALB, WDR44, CHGB, PPEF1, ELFN2
Column: elife-70779-fig8-data2.xlsx-Raw_enrichment_results-Unnamed_2797
Caption: of the adjusted p-value of each term. See also Figure 8—source data 1 and **Figure 8—source data 2**  Enrichment results of the genes in the consensus module (colored ‘turquoise’)

Genes (29): CLCN4, SLITRK4, PITPNB, CATSPERG, IGFL4, ELFN2, TRMT6, TMSB15A, GNAZ, TIAM1, PDHA1, GRIA3, RAB9B, GPRASP3, PDXP, ARHGAP36, STEEP1, ZCCHC12, EEF1A2, SYTL5, KCTD17, PNPLA3, CYP24A1, DDRGK1, SYNGR1, GRK3, LZTS3, FAM209B, PMEPA1
Column: elife-70779-fig8-data2.xlsx-Raw_enrichment_results-Unnamed_2798
Caption: of the adjusted p-value of each term. See also Figure 8—source data 1 and **Figure 8—source data 2**  Enrichment results of the genes in the consensus module (colored ‘turquoise’)

Genes (30): SAMM50, STMN3, HUNK, BCR, GGN, XIAP, DOK5, RAB22A, MGAT3, DDRGK1, PPP5C, NKRF, SH3KBP1, TMPRSS6, ARMCX5, LRRN4, TSPAN7, RAB9B, STK26, AFF2, XBP1, RAE1, SEZ6L, RADX, PDXP, DNAAF9, PGRMC1, HCCS, BEX1, GCAT
Column: elife-70779-fig8-data2.xlsx-Raw_enrichment_results-Unnamed_2799
Caption: of the adjusted p-value of each term. See also Figure 8—source data 1 and **Figure 8—source data 2**  Enrichment results of the genes in the consensus module (colored ‘turquoise’)

Genes (30): ATP6AP2, BMP2, TCEAL1, RNF128, HS6ST2, DNAJC5, MIEF1, GALR3, CBLN4, ZCCHC18, PARVB, ELFN2, GCAT, SEPTIN6, PNMA8C, SPRED3, MSL3, MIS18A, VAPB, EIF1AX, DRICH1, GPRASP1, DCAF12L2, KREMEN1, DNAAF9, PMEPA1, ATRN, ASPHD2, NKRF, TMEM185A
Column: elife-70779-fig8-data2.xlsx-Raw_enrichment_results-Unnamed_2800
Caption: of the adjusted p-value of each term. See also Figure 8—source data 1 and **Figure 8—source data 2**  Enrichment results of the genes in the consensus module (colored ‘turquoise’)

Genes (29): SMARCA1, SHISAL1, GPC3, VPREB3, HSFX1, AURKA, TBC1D8B, FRMPD4, ADISSP, PNMA8A, PWWP3B, ZNF512B, RAB22A, GPRASP2, CASK, ATRN, ANKRD54, PDXP, HPS4, GALR3, ADSL, GNAS, UPF3B, RYR1, RPS6KA3, RASL10A, SEPTIN6, TMX4, URB1
Column: elife-70779-fig8-data2.xlsx-Raw_enrichment_results-Unnamed_2801
Caption: of the adjusted p-value of each term. See also Figure 8—source data 1 and **Figure 8—source data 2**  Enrichment results of the genes in the consensus module (colored ‘turquoise’)

Genes (29): PLCB1, SLC2A11, RNF113A, PRPS2, EIF3L, ANKRD54, PNMA8B, HPRT1, OCRL, MN1, CAPN12, SAMD10, GCAT, FRMPD3, VAPB, GPRASP3, RAB9B, CSTF1, NEFH, EDN3, RADX, SYNJ1, CDC25B, CD99L2, KRABD4, RTL6, ADISSP, CNKSR2, MRTFA
Column: elife-70779-fig8-data2.xlsx-Raw_enrichment_results-Unnamed_2802
Caption: of the adjusted p-value of each term. See also Figure 8—source data 1 and **Figure 8—source data 2**  Enrichment results of the genes in the consensus module (colored ‘turquoise’)

Genes (29): LSM14B, THOC5, RHOXF1, CDC25B, PABIR2, TCEA2, CALM3, IFNAR1, GNAS, XPNPEP2, CABIN1, SLC9A7, ZCCHC18, MCHR1, AP5S1, NUP50, KLHL34, FAM209B, HNRNPL, PRPS1, RNF128, GALR3, EIF3L, TRAPPC2, SLC16A8, PLCB4, BEX1, PITPNB, GABRA3
Column: elife-70779-fig8-data2.xlsx-Raw_enrichment_results-Unnamed_2803
Caption: of the adjusted p-value of each term. See also Figure 8—source data 1 and **Figure 8—source data 2**  Enrichment results of the genes in the consensus module (colored ‘turquoise’)

Genes (29): DNAJC28, ANKRD54, PMEPA1, SIRAL2, TSC22D3, BAIAP2L2, TMEM255A, TBC1D8B, MBTPS2, CDK16, PWWP3B, ADORA2A, TCEAL1, XBP1, SLC25A17, DACT3, LAMP5, RTL8B, SLC16A8, AP5S1, PANK2, UTP14A, RINL, EDN3, GLRA2, NIPSNAP1, GABRQ, OPRL1, SS18L1
Column: elife-70779-fig8-data2.xlsx-Raw_enrichment_results-Unnamed_2804
Caption: of the adjusted p-value of each term. See also Figure 8—source data 1 and **Figure 8—source data 2**  Enrichment results of the genes in the consensus module (colored ‘turquoise’)

Genes (29): RTL8C, EIF2S3, EIF3L, GART, RNF24, LSM14B, RAB22A, HRH3, KREMEN1, RNF128, USP11, LOC102724200, TSC22D3, TMEM184B, ST13, UPB1, GTSE1, SLC25A14, AP1S2, STRN4, RAB9B, BAIAP2L2, NSDHL, FBXO27, PAK5, C1GALT1C1, NF2, ACSL4, PANK2
Column: elife-70779-fig8-data2.xlsx-Raw_enrichment_results-Unnamed_2805
Caption: of the adjusted p-value of each term. See also Figure 8—source data 1 and **Figure 8—source data 2**  Enrichment results of the genes in the consensus module (colored ‘turquoise’)

Genes (29): SYAP1, CERK, RASL10A, PNMA3, FRMPD3, ARHGAP36, ACSL4, GRIA3, L3MBTL2, SMIM10L2B, ZCCHC18, SS18L1, VAPB, CABLES2, PDK3, ZNF41, ANKEF1, FKRP, LRFN1, PAK3, TMEM184B, CABP7, SLC16A8, SLC5A3, SGSM1, RNF24, KCNJ4, ADRA1D, LOC102724594
Column: elife-70779-fig8-data2.xlsx-Raw_enrichment_results-Unnamed_2806
Caption: of the adjusted p-value of each term. See also Figure 8—source data 1 and **Figure 8—source data 2**  Enrichment results of the genes in the consensus module (colored ‘turquoise’)

Genes (29): KCNE2, RADX, PRNP, AP1B1, PAK3, PNMA6A, TIMM50, GID8, CCDC157, SYN1, RANGAP1, TAB3, BAIAP2L2, STK26, TBC1D22A, RBBP7, JOSD1, KCNJ4, HRH3, DCX, ADRA1D, SNAP25, RBM11, ARHGAP35, XIAP, SMIM10L2A, GNAS, PRPS1, GRK3
Column: elife-70779-fig8-data2.xlsx-Raw_enrichment_results-Unnamed_2807
Caption: of the adjusted p-value of each term. See also Figure 8—source data 1 and **Figure 8—source data 2**  Enrichment results of the genes in the consensus module (colored ‘turquoise’)

Genes (29): ZC3H7B, EDN3, PRNP, SLC23A2, TAFA5, ELK1, SELENOV, XK, REPS2, BTBD3, RNF215, TSC22D3, JOSD1, CABLES2, TRPC5, ATP2B3, RNF128, HS6ST2, NEFH, CHRNA4, NRIP1, TMEM184B, SLC9A6, DNAL4, SEZ6L, DCAF12L2, HTR2C, DOP1B, NPAS1
Column: elife-70779-fig8-data2.xlsx-Raw_enrichment_results-Unnamed_2808
Caption: of the adjusted p-value of each term. See also Figure 8—source data 1 and **Figure 8—source data 2**  Enrichment results of the genes in the consensus module (colored ‘turquoise’)

Genes (29): CDS2, DNAL4, EID2B, RTL9, IL13RA2, GPC3, DYNLT3, LSM14B, NHS, SLC23A2, ISM1, HTR2C, THOC5, KCNJ4, SMARCA1, GID8, PNCK, ASPHD2, USP25, TEF, CHAF1B, NPTXR, ZNF630, BBC3, SEC14L4, KCNQ2, FGF13, PRPS1, ALG12
Column: elife-70779-fig8-data2.xlsx-Raw_enrichment_results-Unnamed_2809
Caption: of the adjusted p-value of each term. See also Figure 8—source data 1 and **Figure 8—source data 2**  Enrichment results of the genes in the consensus module (colored ‘turquoise’)

Genes (29): CHRNA4, PDZD4, CBX6, KLHL13, IL13RA2, CSDC2, PAK3, NPTXR, MOV10L1, CDS2, OCRL, SYTL5, FTSJ1, TSC22D3, CHODL, HPS4, SS18L1, HPRT1, LDOC1, DYRK1B, EEF1A2, NIPSNAP1, SEC14L6, JOSD1, RAI2, TASP1, CHGB, MEIS3, SIM2
Column: elife-70779-fig8-data2.xlsx-Raw_enrichment_results-Unnamed_2810
Caption: of the adjusted p-value of each term. See also Figure 8—source data 1 and **Figure 8—source data 2**  Enrichment results of the genes in the consensus module (colored ‘turquoise’)

Genes (30): SLC35E4, NCAM2, LRRN4, KCNQ2, PANX2, ACSL4, XPNPEP2, WDR44, HLCS, DESI1, SLC8A2, PSMC4, MN1, KLHL13, DCX, SCML2, SLITRK4, RTL8B, DNAL4, CHGB, L1CAM, UTP14A, NDUFAF5, PORCN, TSPAN7, NF2, HRH3, STMN3, CBX6, CBX7
Column: elife-70779-fig8-data2.xlsx-Raw_enrichment_results-Unnamed_2811
Caption: of the adjusted p-value of each term. See also Figure 8—source data 1 and **Figure 8—source data 2**  Enrichment results of the genes in the consensus module (colored ‘turquoise’)

Genes (30): OSBP2, PGRMC1, ATP6AP2, AFF2, UTP14A, TTC3, SLC25A14, RTL8C, SREBF2, HTR2C, KPTN, CDKL5, ZNF546, CBX7, DNAJC5, ZCCHC12, APP, EEF1A2, PITPNB, CABP7, PAK3, CABLES2, NPTXR, SYNGR1, MACROD2, TBC1D25, DENND6B, DNASE1L1, BMP2, TRMT6
Column: elife-70779-fig8-data2.xlsx-Raw_enrichment_results-Unnamed_2812
Caption: of the adjusted p-value of each term. See also Figure 8—source data 1 and **Figure 8—source data 2**  Enrichment results of the genes in the consensus module (colored ‘turquoise’)

Genes (30): SLC25A14, XBP1, SYNGR1, NAPA, TNFRSF13C, BMP2, RS1, STMN3, MGAT3, ZNF780B, KLHL13, DYRK1A, SMIM10L2B, CBX6, TMX4, INPP5J, ADAMTS5, PGRMC1, ATP6AP1, CCDC157, SBF1, STEEP1, FLRT3, CASK, WDR13, ZNF512B, HTR2C, IDS, ARHGAP36, GID8
Column: elife-70779-fig8-data2.xlsx-Raw_enrichment_results-Unnamed_2813
Caption: of the adjusted p-value of each term. See also Figure 8—source data 1 and **Figure 8—source data 2**  Enrichment results of the genes in the consensus module (colored ‘turquoise’)

Genes (29): MGAT3, HEMK2, SMIM45, ZNF541, CBX7, ARHGAP36, WDR44, GDI1, IL13RA2, MAPK8IP2, KCNJ6, PLCB1, SMIM10L2A, PDHA1, STK26, KREMEN1, NKRF, SAMD10, DNAJC5, RNF215, TMEM185A, DRG1, ZNF780A, MIEF1, TMX4, KRABD4, PCSK2, PCSK1N, CHRNA4
Column: elife-70779-fig8-data2.xlsx-Raw_enrichment_results-Unnamed_2814
Caption: of the adjusted p-value of each term. See also Figure 8—source data 1 and **Figure 8—source data 2**  Enrichment results of the genes in the consensus module (colored ‘turquoise’)

Genes (29): SLC9A7, SLC35A2, RWDD2B, B3GALT5, ZNF512B, HSFX1, EIF4ENIF1, MIEF1, STK26, SHANK3, BFSP1, SEC14L4, SYNGR1, MAP3K10, KCNQ2, SEPTIN3, ZCCHC12, SLC9A6, PLCB1, PLCB4, SH3KBP1, SEPTIN6, KLHL13, HS6ST2, ZSWIM9, RASL10A, UBL4A, CACNA1I, TCEA2
Column: elife-70779-fig8-data2.xlsx-Raw_enrichment_results-Unnamed_2815
Caption: of the adjusted p-value of each term. See also Figure 8—source data 1 and **Figure 8—source data 2**  Enrichment results of the genes in the consensus module (colored ‘turquoise’)

Genes (27): OPRL1, CDK16, G6PD, FGF13, SEC14L6, MGAT3, TTC9B, PISD, TMEM143, ACR, PIM2, PGRMC1, UPF3B, GPC3, HS6ST2, PCP4, AP1B1, ADSL, KAT14, LAMP5, MAP7D2, SAMD10, CCT8, WDR44, CD99L2, TCF20, EEF1A2
Column: elife-70779-fig8-data2.xlsx-Raw_enrichment_results-Unnamed_2816
Caption: of the adjusted p-value of each term. See also Figure 8—source data 1 and **Figure 8—source data 2**  Enrichment results of the genes in the consensus module (colored ‘turquoise’)

Genes (28): GPC3, PLCXD1, LOC102724200, HPRT1, PRDM15, GABRA3, PRR14L, GRIK1, PAK5, OTUD5, EIF1AX, MCF2, CCNP, TCEA2, RRP7A, USP11, IKBKG, MCHR1, MIEF1, SYNGR4, SLC25A17, SLC35E4, STMN3, RNF113A, POLR3F, ZCCHC12, STEEP1, NEFH
Column: elife-70779-fig8-data2.xlsx-Raw_enrichment_results-Unnamed_2817
Caption: of the adjusted p-value of each term. See also Figure 8—source data 1 and **Figure 8—source data 2**  Enrichment results of the genes in the consensus module (colored ‘turquoise’)

Genes (28): PABIR2, RHOXF1, KCND1, ASMTL, GABRQ, PGRMC1, CACNA1I, DKC1, TIAM1, ST13, ZNF41, RBBP9, TFF3, NKRF, GRIN2D, OPRL1, HPRT1, PACSIN2, DNAJC5, DEPDC5, PLD3, LDOC1, LOC102724594, OSBP2, SLC25A17, ANKEF1, CNKSR2, THOC5
Column: elife-70779-fig8-data2.xlsx-Raw_enrichment_results-Unnamed_2818
Caption: of the adjusted p-value of each term. See also Figure 8—source data 1 and **Figure 8—source data 2**  Enrichment results of the genes in the consensus module (colored ‘turquoise’)

Genes (29): HUNK, TTLL1, NKRF, DRG1, NIPSNAP1, SLITRK4, HIPK4, YWHAH, KCNJ14, SEPTIN6, PABIR2, SYN1, RTL8B, TFE3, ADSL, NSDHL, SLC37A1, RBM11, MPP1, KLHL34, L3MBTL2, ZNF512B, C1GALT1C1, SEC23B, ST13, ASMT, LOC102724200, TMEM255A, SNAP25
Column: elife-70779-fig8-data2.xlsx-Raw_enrichment_results-Unnamed_2819
Caption: of the adjusted p-value of each term. See also Figure 8—source data 1 and **Figure 8—source data 2**  Enrichment results of the genes in the consensus module (colored ‘turquoise’)

Genes (29): C1GALT1C1, CYTH2, CCDC120, RFPL2, ARSL, RTL8C, LOC102724594, RTL8B, MBTPS2, AFF2, SLC24A3, ISM1, ELK1, UPF3B, GRIA3, NRIP1, SPTBN4, DNAJB7, SAMD10, BRCC3, NF2, MCAT, EIF4ENIF1, SEPTIN6, RANGAP1, WDR4, PNMA3, SLC25A17, MIS18A
Column: elife-70779-fig8-data2.xlsx-Raw_enrichment_results-Unnamed_2820
Caption: of the adjusted p-value of each term. See also Figure 8—source data 1 and **Figure 8—source data 2**  Enrichment results of the genes in the consensus module (colored ‘turquoise’)

Genes (29): TCEA2, LMTK3, LTBP4, SMIM10L2B, XIAP, URB1, GRIA3, WDR45, RTL8C, RBM11, ZNF630, TASP1, NAA20, PISD, UPF3B, PKNOX1, ST13, PTCHD1, CABP7, NLGN4X, IDS, USP25, RAB39B, SYN3, PNMA6A, L3MBTL2, TTLL12, RHOXF1, ZC3H7B
Column: elife-70779-fig8-data2.xlsx-Raw_enrichment_results-Unnamed_2821
Caption: of the adjusted p-value of each term. See also Figure 8—source data 1 and **Figure 8—source data 2**  Enrichment results of the genes in the consensus module (colored ‘turquoise’)

Genes (29): SMIM10L2A, CCDC157, NUMBL, LARGE1, TCP10L, U2AF1, STS, SMIM10L2B, MAGIX, TMEM185A, PRR14L, SULT2B1, XIAP, TMLHE, ACOT9, OPRL1, NDUFAF5, TMEM255A, RNF113A, NRIP1, L3MBTL2, TEF, RANGAP1, FTSJ1, MPPED1, PNMA6F, TENM1, CRNKL1, CHODL
Column: elife-70779-fig8-data2.xlsx-Raw_enrichment_results-Unnamed_2822
Caption: of the adjusted p-value of each term. See also Figure 8—source data 1 and **Figure 8—source data 2**  Enrichment results of the genes in the consensus module (colored ‘turquoise’)

Genes (28): SLC9A6, DEPDC5, EGLN2, NCAM2, SHROOM2, EIF2S3, SMIM10L2A, SMARCA1, SYNJ1, MACROD2, CSDC2, SULT4A1, PORCN, C1GALT1C1, SPHK2, TOM1, RANGAP1, LOC102724200, CFAP61, SYP, RRP1B, USP25, ZC3H7B, RNF215, DCAF12L2, HSFX1, SPRY3, ZFP92
Column: elife-70779-fig8-data2.xlsx-Raw_enrichment_results-Unnamed_2823
Caption: of the adjusted p-value of each term. See also Figure 8—source data 1 and **Figure 8—source data 2**  Enrichment results of the genes in the consensus module (colored ‘turquoise’)

Genes (29): PCSK2, CACNA1F, OCRL, CYP2A6, ZFY, FGF13, CLCN4, FLRT3, SEC14L4, ATP2B3, APP, LOC102724594, TEF, SLC9A6, DESI1, ZC3H7B, EBP, IFNAR1, YWHAH, PNPLA5, CD99L2, SMARCA1, GRIA3, CHODL, RASD2, PDK3, INSM1, PDXK, DBP
Column: elife-70779-fig8-data2.xlsx-Raw_enrichment_results-Unnamed_2824
Caption: of the adjusted p-value of each term. See also Figure 8—source data 1 and **Figure 8—source data 2**  Enrichment results of the genes in the consensus module (colored ‘turquoise’)

Genes (28): LDOC1, XIAP, NAPB, GABRQ, RBFOX2, TEF, FGF13, OCRL, MEI1, UTP14A, PNPLA3, CA11, BFSP1, PCSK2, CYP2A7, NCAM2, PPP1R3F, RBM11, HCCS, DNAJC28, LANCL3, ADAMTS5, PNCK, GATD3, RFPL2, CSDC2, SLC35E4, TBC1D25
Column: elife-70779-fig8-data2.xlsx-Raw_enrichment_results-Unnamed_2825
Caption: of the adjusted p-value of each term. See also Figure 8—source data 1 and **Figure 8—source data 2**  Enrichment results of the genes in the consensus module (colored ‘turquoise’)

Genes (30): DESI1, GART, SHISAL1, NSDHL, SYNDIG1, USP27X, FUT1, SLC25A14, MAGEC3, UTP14A, DCAF12L2, DDX3Y, XK, BFSP1, TENM1, FOXRED2, MSL3, MCF2, SREBF2, OSBP2, AIRE, NRIP1, WDR13, HEMK2, KAT14, APP, CSDC2, SYN3, PDZD4, B9D2
Column: elife-70779-fig8-data2.xlsx-Raw_enrichment_results-Unnamed_2826
Caption: of the adjusted p-value of each term. See also Figure 8—source data 1 and **Figure 8—source data 2**  Enrichment results of the genes in the consensus module (colored ‘turquoise’)

Genes (30): LDOC1, SLC25A14, APMAP, USP25, RWDD2B, ATP1A3, ARHGAP36, KAT14, RTL6, CLCN5, DNASE1L1, POLR3F, SLC5A3, TNFRSF13C, TULP2, SMARCA1, LARGE1, DCAF12L2, DYNLT3, CFAP410, ADAMTS5, AFF2, FRMPD4, PNMA3, CACNG2, DRG1, DESI1, MEI1, UTY, PCSK1N
Column: elife-70779-fig8-data2.xlsx-Raw_enrichment_results-Unnamed_2827
Caption: of the adjusted p-value of each term. See also Figure 8—source data 1 and **Figure 8—source data 2**  Enrichment results of the genes in the consensus module (colored ‘turquoise’)

Genes (30): TRPM2, PNMA6A, CCT8, NUP50, IDS, KCNE2, CHODL, TOM1, DHDH, ATP6AP1, POLR3F, STK26, ENTPD6, MAGEC3, MEI1, PRPS2, NUDT10, SEPTIN3, SEC23B, SLC35A2, HEMK2, SREBF2, GRIK5, PVALB, EIF4ENIF1, ARHGAP36, OCRL, TSPAN7, TMSB4Y, UTP14A
Column: elife-70779-fig8-data2.xlsx-Raw_enrichment_results-Unnamed_2828
Caption: of the adjusted p-value of each term. See also Figure 8—source data 1 and **Figure 8—source data 2**  Enrichment results of the genes in the consensus module (colored ‘turquoise’)

Genes (30): SLC25A14, TRAPPC2, PYGB, KDM5D, TCF20, TNFRSF13C, ZNF574, SLITRK4, RBBP9, NCAM2, RWDD2B, TMEM185A, SREBF2, GRIK1, SUMO3, RASD2, GDI1, NUDT11, DOP1B, UTP14A, STK26, PISD, HS6ST2, ATP6AP2, PIM2, ATP2B3, SLC24A3, LHB, KCTD17, SIRAL2
Column: elife-70779-fig8-data2.xlsx-Raw_enrichment_results-Unnamed_2829
Caption: of the adjusted p-value of each term. See also Figure 8—source data 1 and **Figure 8—source data 2**  Enrichment results of the genes in the consensus module (colored ‘turquoise’)

Genes (28): CASK, LIN7B, PRR14L, APP, PNCK, RRP7A, ARHGAP36, SSTR3, NAA20, GLRA2, SEPTIN3, GTSE1, CD99L2, KCND1, SLX9, TNFRSF13C, CHAF1B, GSPT2, GINS1, CCT8, TIAM1, SEC23B, DEDD2, HS6ST2, UBL4A, RBFOX2, AFF2, GPC3
Column: elife-70779-fig8-data2.xlsx-Raw_enrichment_results-Unnamed_2830
Caption: of the adjusted p-value of each term. See also Figure 8—source data 1 and **Figure 8—source data 2**  Enrichment results of the genes in the consensus module (colored ‘turquoise’)

Genes (28): C19orf73, MAGED1, PACSIN2, SIM2, HPRT1, KRABD4, CERK, GRIPAP1, GRIK1, STK26, AP1S2, SLC24A3, ADAMTS5, G6PD, ZNF526, IDS, PDZD4, SMIM45, DEPDC5, CFAP61, GABRQ, ELFN2, HUNK, GPC3, FOXRED2, ADARB1, NANP, TCF20
Column: elife-70779-fig8-data2.xlsx-Raw_enrichment_results-Unnamed_2831
Caption: of the adjusted p-value of each term. See also Figure 8—source data 1 and **Figure 8—source data 2**  Enrichment results of the genes in the consensus module (colored ‘turquoise’)

Genes (28): NAA20, TFE3, HLCS, YWHAH, SLC9A7, GSK3A, MIS18A, INSM1, L1CAM, TIAM1, RRP7A, SEPTIN3, NSDHL, HS6ST2, PCBP3, TTLL1, MAGED4B, SYAP1, HPRT1, MCTS2, TAFA5, TMEM185A, IKBKG, PABIR2, PPFIA3, HEMK2, CACNG2, PDXP
Column: elife-70779-fig8-data2.xlsx-Raw_enrichment_results-Unnamed_2832
Caption: of the adjusted p-value of each term. See also Figure 8—source data 1 and **Figure 8—source data 2**  Enrichment results of the genes in the consensus module (colored ‘turquoise’)

Genes (28): PNMA3, CIC, RBBP7, MOSPD1, TPX2, URB1, CDK16, GPC3, DNASE1L1, RWDD2B, PABIR2, MCAT, NAPB, COL6A1, PVALB, DKC1, DYRK1A, ALG12, INSM1, CCDC120, HUNK, HSFX1, RFPL2, PACSIN2, SLC17A7, FAM156A, TCF20, GALR3
Column: elife-70779-fig8-data2.xlsx-Raw_enrichment_results-Unnamed_2833
Caption: of the adjusted p-value of each term. See also Figure 8—source data 1 and **Figure 8—source data 2**  Enrichment results of the genes in the consensus module (colored ‘turquoise’)

Genes (28): SYN3, TTLL1, KCTD17, ANKRD54, RTL8B, MOV10L1, TTLL12, SLC9A6, WDR45, MPP1, TCP10L, MIS18A, HPRT1, KCNJ6, PNMA6A, ATP6AP1, REPS2, GPR173, USP11, FTCD, CD99L2, SYNDIG1, NAPB, SCAF1, CCT8, RRP7A, PAFAH1B3, XKR7
Column: elife-70779-fig8-data2.xlsx-Raw_enrichment_results-Unnamed_2834
Caption: of the adjusted p-value of each term. See also Figure 8—source data 1 and **Figure 8—source data 2**  Enrichment results of the genes in the consensus module (colored ‘turquoise’)

Genes (28): EIF3L, GDI1, MCAT, URB1, SYNJ1, PRR19, B3GALT5, APMAP, TSPYL2, PANX2, PABIR2, LARGE1, PCNT, ZNF41, TMPRSS6, MPPED1, PNMA6F, GRIK1, TM9SF4, SYNDIG1, FHL1, PRMT1, NHS, PACSIN2, GABRQ, BRCC3, MAGIX, RTL8C
Column: elife-70779-fig8-data2.xlsx-Raw_enrichment_results-Unnamed_2835
Caption: of the adjusted p-value of each term. See also Figure 8—source data 1 and **Figure 8—source data 2**  Enrichment results of the genes in the consensus module (colored ‘turquoise’)

Genes (29): SSTR3, DENND6B, SYNJ1, FGD1, IGSF5, TTLL12, KIF3B, TMEM145, FGF13, TTLL1, TOM1, SMIM10L2B, ENTPD6, RAI2, SULT4A1, IL17RA, TIAM1, SYP, UBL4A, NSDHL, RAB39B, SLC16A8, CPT1C, ZFP92, SYN1, MOSPD1, APMAP, RTL8B, IFNAR1
Column: elife-70779-fig8-data2.xlsx-Raw_enrichment_results-Unnamed_2836
Caption: of the adjusted p-value of each term. See also Figure 8—source data 1 and **Figure 8—source data 2**  Enrichment results of the genes in the consensus module (colored ‘turquoise’)

Genes (29): HUNK, BAIAP2L2, MEGF8, ZFY, PNMA3, IFNAR1, RTL8B, SMIM10L2A, AP2A1, PCP4, ATP2B3, SBF1, CACNA1F, C20orf203, MAGED2, MCAT, TMEM121B, PYGB, ENTPD6, ZNF630, RASD2, ELFN2, RTL8C, MCF2, PNPLA5, SCML2, DNAJC28, MPPED1, G6PD
Column: elife-70779-fig8-data2.xlsx-Raw_enrichment_results-Unnamed_2837
Caption: of the adjusted p-value of each term. See also Figure 8—source data 1 and **Figure 8—source data 2**  Enrichment results of the genes in the consensus module (colored ‘turquoise’)

Genes (28): PEX26, TMEM184B, PYGB, MAPK8IP2, CDKL5, PNPLA3, SLC9A6, TRO, ATF5, DNAJC28, PNMA6A, IKBKG, FTSJ1, SMIM10L2B, RBFOX2, PRDM15, PDXP, RTL8C, GINS1, DNMT3B, SULT4A1, PNCK, CNFN, MIS18A, TTLL12, LDOC1, PPP1R3F, GART
Column: elife-70779-fig8-data2.xlsx-Raw_enrichment_results-Unnamed_2838
Caption: of the adjusted p-value of each term. See also Figure 8—source data 1 and **Figure 8—source data 2**  Enrichment results of the genes in the consensus module (colored ‘turquoise’)

Genes (29): CLCN5, GART, MPPED1, GINS1, FGF13, FOXRED2, TUBA8, SHANK3, TFF3, SAMM50, DDX3Y, KCNJ4, SLITRK4, SMIM10L2B, NECAB3, SLC5A3, ZNF473, SMIM10L2A, PNMA6F, MAGEH1, PORCN, PHLDB3, GCAT, PDZD4, URB1, PNPLA5, PDHA1, DKC1, NANP
Column: elife-70779-fig8-data2.xlsx-Raw_enrichment_results-Unnamed_2839
Caption: of the adjusted p-value of each term. See also Figure 8—source data 1 and **Figure 8—source data 2**  Enrichment results of the genes in the consensus module (colored ‘turquoise’)

Genes (29): PARVB, SLC9A6, JOSD1, L1CAM, SH3KBP1, ZNF575, KCNC3, LDOC1, SLC5A3, SULT4A1, GALR3, KCNE2, ACR, TBC1D25, UTY, AFF2, USP51, MCTS2, TCP10L, NANP, CACNG2, ZFP92, SLC37A1, TMEM191B, MPP1, PNPLA3, SMIM10L2A, NUDT10, MAP1LC3A
Column: elife-70779-fig8-data2.xlsx-Raw_enrichment_results-Unnamed_2840
Caption: of the adjusted p-value of each term. See also Figure 8—source data 1 and **Figure 8—source data 2**  Enrichment results of the genes in the consensus module (colored ‘turquoise’)

Genes (28): GGT7, UBQLN2, PLCXD1, NUDT11, WDR4, FGF13, DNAL4, DGCR6, MAP7D2, TMSB4Y, AFF2, SYNJ1, MCTS2, BRCC3, ANKRD54, TPX2, SHISAL1, DOP1B, WDR13, KCNE2, ATP2B3, PNPLA5, IDS, XRCC1, PVALB, DNASE1L1, SAMM50, GARIN5A
Column: elife-70779-fig8-data2.xlsx-Raw_enrichment_results-Unnamed_2841
Caption: of the adjusted p-value of each term. See also Figure 8—source data 1 and **Figure 8—source data 2**  Enrichment results of the genes in the consensus module (colored ‘turquoise’)

Genes (28): IFNAR1, ASPDH, DGCR2, ASMTL, LDOC1, PKNOX1, KCTD17, SPIN3, IRGQ, DOP1B, ATP6AP1, RTL6, HSFX1, EIF3L, PNCK, IDS, CHAF1B, RAB39B, XKR7, TPX2, GSS, GSPT2, PNPLA3, KDM5D, PCSK1N, NPTXR, EIF1AX, PARVB
Column: elife-70779-fig8-data2.xlsx-Raw_enrichment_results-Unnamed_2842
Caption: of the adjusted p-value of each term. See also Figure 8—source data 1 and **Figure 8—source data 2**  Enrichment results of the genes in the consensus module (colored ‘turquoise’)

Genes (28): U2AF1, NUP50, MAMLD1, CHAF1B, KCNN4, DNAJC28, SAMM50, PDZD4, GDI1, MAGEC3, SIM2, TMEM185A, CBX6, ASMT, MAGED1, LRRC4B, SLC35A2, XKR7, TMPRSS6, MMP24OS, CLTCL1, SLITRK4, ZFY, SLC16A8, TM9SF4, SHISAL1, CNKSR2, SPIN2B
Column: elife-70779-fig8-data2.xlsx-Raw_enrichment_results-Unnamed_2843
Caption: of the adjusted p-value of each term. See also Figure 8—source data 1 and **Figure 8—source data 2**  Enrichment results of the genes in the consensus module (colored ‘turquoise’)

Genes (27): KIF3B, MMP24, SSTR3, BAIAP2L2, SLITRK4, ARSL, CBX7, RRP1B, FAAH2, RTL6, KLHL34, SYT3, L1CAM, SIRAL2, UBL4A, CD99L2, PIM2, SIM2, HLCS, MAGED4B, GART, LYPD5, AFF2, TM9SF4, HSFX1, SEPTIN5, PARVB
Column: elife-70779-fig8-data2.xlsx-Raw_enrichment_results-Unnamed_2844
Caption: of the adjusted p-value of each term. See also Figure 8—source data 1 and **Figure 8—source data 2**  Enrichment results of the genes in the consensus module (colored ‘turquoise’)

Genes (28): AFF2, DNASE1L1, G6PD, GNB1L, SHISAL1, ELFN2, DDX3Y, KIF3B, DYRK1A, MBTPS2, HLCS, FAM156A, TMEM184B, ZNF45, GTSE1, ZXDB, SYNGR1, OTUD5, NUP50, KCNE2, STS, PDXK, GABRA3, CD99L2, UQCC1, SHANK1, IDS, C20orf203
Column: elife-70779-fig8-data2.xlsx-Raw_enrichment_results-Unnamed_2845
Caption: of the adjusted p-value of each term. See also Figure 8—source data 1 and **Figure 8—source data 2**  Enrichment results of the genes in the consensus module (colored ‘turquoise’)

Genes (27): KCNJ4, PTCHD1, KCND1, KLK5, TMEM185A, MGAT3, C20orf203, CERK, IKBKG, SIRAL2, ATP6AP1, UTY, ZNF222, RTL6, SHROOM2, DNMT3B, TSPYL2, ARHGEF9, TTC3, CHAF1B, PRDM15, PDXP, IDS, RTL10, GABRQ, GATD3, SPAG4
Column: elife-70779-fig8-data2.xlsx-Raw_enrichment_results-Unnamed_2846
Caption: of the adjusted p-value of each term. See also Figure 8—source data 1 and **Figure 8—source data 2**  Enrichment results of the genes in the consensus module (colored ‘turquoise’)

Genes (27): RBM12, NUP50, HSFX1, CLCN4, NSDHL, TMSB4Y, KLK7, DYRK1A, ACOT9, GRIPAP1, GTSE1, GCAT, TFF3, AMER1, TMEM185A, MIEF1, GDI1, ARVCF, NECAB3, DNMT3B, JOSD1, DKC1, SIM2, ZNF223, IQSEC2, TBC1D22A, AIRE
Column: elife-70779-fig8-data2.xlsx-Raw_enrichment_results-Unnamed_2847
Caption: of the adjusted p-value of each term. See also Figure 8—source data 1 and **Figure 8—source data 2**  Enrichment results of the genes in the consensus module (colored ‘turquoise’)

Genes (27): DNAL4, MPP1, ZC4H2, GALR3, CD99L2, SIRAL2, CERK, KCNJ6, HLCS, EIF2S3, MAP1LC3A, CACNA1I, NLGN4Y, SLC37A1, CFAP410, TAFA5, PHF20, TFE3, WNK3, KLK10, ZNF235, TANGO2, HCCS, NECAB3, HSFX1, PNMA3, UBL4A
Column: elife-70779-fig8-data2.xlsx-Raw_enrichment_results-Unnamed_2848
Caption: of the adjusted p-value of each term. See also Figure 8—source data 1 and **Figure 8—source data 2**  Enrichment results of the genes in the consensus module (colored ‘turquoise’)

Genes (27): ALG12, ANKRD54, GGT7, MSL3, TTC3, AR, TBC1D22A, BRCC3, CCDC188, ZNF233, GTSE1, EPB41L1, FGD1, MAP1LC3A, B3GALT5, NPTXR, PDK3, G6PD, CCDC120, WDR4, SUMO3, IGLON5, GABRQ, ADSL, PNMA6A, ZFP92, CD99L2
Column: elife-70779-fig8-data2.xlsx-Raw_enrichment_results-Unnamed_2849
Caption: of the adjusted p-value of each term. See also Figure 8—source data 1 and **Figure 8—source data 2**  Enrichment results of the genes in the consensus module (colored ‘turquoise’)

Genes (27): PJA1, SLX9, PNMA6F, MCHR1, CERK, TAFA5, IGSF5, GGT7, ZNF285, CBX6, ATP2B3, GSS, PKNOX1, MAGED2, MOV10L1, DYRK1A, WDR45, RAB39B, DLGAP4, LANCL3, NSDHL, EIF3L, VSIG10L, RTN4R, FRMPD4, IKBKG, PRRG3
Column: elife-70779-fig8-data2.xlsx-Raw_enrichment_results-Unnamed_2850
Caption: of the adjusted p-value of each term. See also Figure 8—source data 1 and **Figure 8—source data 2**  Enrichment results of the genes in the consensus module (colored ‘turquoise’)

Genes (27): GSS, TMLHE, PNCK, PCP4, MAGIX, ALG12, GABRA3, HAS1, SLC16A8, PRPS2, ZNF229, PNMA3, KCNJ6, ZFP92, NDRG3, DKC1, ADARB1, MMP24OS, U2AF1, PANX2, SLC25A17, XK, NALF2, ZNF74, TRO, TAFA5, CBX7
Column: elife-70779-fig8-data2.xlsx-Raw_enrichment_results-Unnamed_2851
Caption: of the adjusted p-value of each term. See also Figure 8—source data 1 and **Figure 8—source data 2**  Enrichment results of the genes in the consensus module (colored ‘turquoise’)

Genes (27): SYNGR1, SCARF2, PNMA6A, TRAPPC2, ST13, MOV10L1, B3GALT5, SPRY3, SYP, MAGEH1, DYNLT3, ZNF649, MMP24, PRDM15, DSN1, ZNF180, GABRQ, MMP24OS, ALG12, MPP1, DLG3, DENND6B, RRP1B, BAIAP2L2, PCBP3, L1CAM, ATP2B3
Column: elife-70779-fig8-data2.xlsx-Raw_enrichment_results-Unnamed_2852
Caption: of the adjusted p-value of each term. See also Figure 8—source data 1 and **Figure 8—source data 2**  Enrichment results of the genes in the consensus module (colored ‘turquoise’)

Genes (27): ZNF615, MOV10L1, TSPAN7, IGSF5, SRC, BRCC3, SLC37A1, MMP24, PPP6R2, ZFY, PVR, KLHL22, PNMA6F, L3MBTL2, USP51, DNASE1L1, GLRA2, UQCC1, PDXK, PANX2, MGAT3, ZMYM3, NSDHL, CACNA1F, TMEM184B, COL6A1, PNCK
Column: elife-70779-fig8-data2.xlsx-Raw_enrichment_results-Unnamed_2853
Caption: of the adjusted p-value of each term. See also Figure 8—source data 1 and **Figure 8—source data 2**  Enrichment results of the genes in the consensus module (colored ‘turquoise’)

Paper: PMC9005191 (part 158 of 167)
